Paper: PMC3879157
Source: Rummagene, which extracts columns of genes from supplementary tables. Genes are given as human symbols even where the study used another organism, and not in the table's order.

Column: pgen.1004044.s014.pdf-0-DVL2
Caption: TMEM95. The full list of genes within the 1386 kb segment is presented in **Table S1**  Gene content within the segment of extended homozygosity on bovine chromosome 19. The gene content was assessed based on the UMD3.1-assembly of the bovine genome sequence. A total of 80 transcripts were identified within the segment of extended homozygosity.(PDF)  Click here for additional data file
Genes (32): NLGN2, ZBTB4, CTDNEP1, SAT2, KCTD11, CD68, TNK1, TNFSF13, GABARAP, POLR2A, FGF11, YBX2, SLC35G6, PHF23, EIF4A1, SENP3, ACAP1, TMEM95, CLDN7, SLC2A4, EIF5A, TMEM102, FXR2, SPEM1, GPS2, ELP5, NEURL4, SOX15, MPDU1, PLSCR3, CHRNB1, SHBG
